Source: Rummagene, which extracts columns of genes from supplementary tables. Genes are given as human symbols even where the study used another organism, and not in the table's order.

Genes (10): SLC9A3 GCG ACE2 FN1 GIP CAV1 ADA ITGB1 ITIH4 PTPRC
Column: fcimb-13-1193340.pdf-10-Gene_symbol

Paper: PMC10282655
